Paper: PMC9716733
Source: Rummagene, which extracts columns of genes from supplementary tables. Genes are given as human symbols even where the study used another organism, and not in the table's order.

Column: 13059_2022_2819_MOESM3_ESM.pdf-4-Unnamed_2
Caption: Additional file 3: Contains images of full Western blots. The original uncropped Western blot images used in Figures 1, 2, 3, 4, 5 and 6, Figures S1-4, and Figure S6
Genes (6): ZEB2, SOX2, METTL4, KLF8, ZEB1, TCF3

Column: 13059_2022_2819_MOESM3_ESM.pdf-4-Unnamed_7
Caption: Additional file 3: Contains images of full Western blots. The original uncropped Western blot images used in Figures 1, 2, 3, 4, 5 and 6, Figures S1-4, and Figure S6
Genes (5): ZEB2, TCF3, KLF8, ZEB1, SOX2

Column: 13059_2022_2819_MOESM2_ESM.xlsx-Table_S11-Unnamed_1
Caption: there was a significant correlation between the levels of METTL4 and 6mA (Additional file **2**)  Additional file 2: Contains all supplemental tables. Table S1. Relationship of METTL4 expression with UTUC pathologic parameters. Table S2. Univariate survival analysis. Table S3. Multivariate survival analysis. Table S4. Correlation of METTL4 expression with ZMIZ1 and RP11-390F4.3 expressions in UTUC patients. Table S5. Correlation of 6mA expression with ZMIZ1 and RP11-390F4.3 expressions in UTUC patients. Table S6. Analysis of 6mA ChIP-exo seq datasets from different comparisons. Table S7. Sequence of the oligonucleotides and restriction enzymes used for plasmid construction. Table S8. Schemes of plasmid constructions for constructs used. Table S9. Sequences of primers for METTL4 and RP11-390F4.3 knock-in experiments. Table S10. List of proteins tested by and characteristics of the corresponding antibodies. Table S11. Sequence of the primers for real-time PCR. Table S12. Lentivirus used in RNAi experiments. Table S13. Sequence of the oligonucleotides for in vitro DNA methylation assay. Table S14. Sequence of the probes for isolation of U2 snRNA and RP11-390F4.3. Table S15. Sequence of the primers for ChIP, ChIRP and MeDIP assays. Table S16. Sequence of the RP11-390F4.3 and lacZ probes for ChIRP assay. Table S17. Sequence of the probes for RNA FISH assay. Table S18. Sequence of the probe for DNA EMSA
Genes (29): CTNNA1, DDIT4, CEP192, PIK3CA, KPNB1, KPNA4, KPNA3, DAAM1, VEGFA, TCF3, XPNPEP1, KPNA6, ZMIZ1, KLF8, UBE3C, ZEB1, ANXA11, KPNA5, TNIP1, HEMK2, ZEB2, P3H2, METTL4, KPNA2, KPNA7, KPNA1, KLHDC2, SOX2, TBC1D23
